Paper: PMC12373768
Source: Rummagene, which extracts columns of genes from supplementary tables. Genes are given as human symbols even where the study used another organism, and not in the table's order.

Column: 41598_2025_Article_15790.nxml-Table_7-Code
Genes (7): BAG6, C6orf47, CLIC1, GPANK1, MSH5, PRB3, WHR1
